Paper: PMC8105165
Source: Rummagene, which extracts columns of genes from supplementary tables. Genes are given as human symbols even where the study used another organism, and not in the table's order.

Column: 41436_2020_Article_1049.nxml--Gene
Caption: was observed for truncating variants in TTN (excess burden in cases = 8.6%), MYBPC3 (**2**)  Variant classes with a significant excess (after Bonferroni multiple testing correction) of rare variants in combined LVNC cohorts compared with gnomAD exomesMYH7TTNACTC1MYBPC3PRDM16TNNT2HCN4 (tm)RYR2ACTN2RBM20 (hs)TPM1RBM20
Genes (11): ACTC1, ACTN2, HCN4, MYBPC3, MYH7, PRDM16, RBM20, RYR2, TNNT2, TPM1, TTN
